Paper: PMC6131414
Gene lists read by software from the paper's tables and supplementary files (Rummagene). Names were converted to human gene symbols, whatever the organism studied; row order is not kept.

Column: PBI-16-1735-s002.docx-1-Genes
Caption: explored on the basis of comparative cloning between T586 and Yumian No. 1 (Table **S1**)  Table S1 Markers used for fine mapping of Lc1. Table S2 Protein‐coding genes annotated in Lc1 region. Table S4 Two‐way ANOVA in lint percentage and fiber quality traits of FbL2A:GhTT2‐3A fibers and controls from two harvest times. Table S5 Primers used in cloning. Table S6 Primers used in qRT‐PCR analysis  Click here for additional data file
Genes (6): PRB3 C6orf47 GPANK1 BAG6 CLIC1 MSH5
